Paper: PMC5316832 (part 3 of 3)
Source: Rummagene, which extracts columns of genes from supplementary tables. Genes are given as human symbols even where the study used another organism, and not in the table's order.

Column: ncomms14421-s10.xlsx-Cluster41-43-Unnamed_9
Caption: Supplementary Data 9Gene and lncRNA lists and clusters in co-expression network
Genes (34): ALPG, AMELY, B4GALNT1, CCL25, CFAP92, CFDP1, CNTN1, DCAF8L1, FAM177B, GJA10, GP2, HCRT, HSD3B7, HTN1, KCNC2, KISS1, LRRC4C, MTCP1, OR1F1, OR2T3, OR2T34, PCDHA13, POU5F1B, PPFIA2, PPFIA4, PRH1, PRH2, RHCE, SLC6A3, TERT, TGM7, TMEM179, TNFSF9, VAT1L

Column: ncomms14421-s10.xlsx-Cluster41-43-Unnamed_17
Caption: Supplementary Data 9Gene and lncRNA lists and clusters in co-expression network
Genes (28): CLDN17, CYLC1, EBLN1, ELOVL3, HCN1, KRT28, LCE5A, MLNR, NWD1, OPTC, OR2M4, OR2M7, OR4A16, OR4A5, OR51B2, PHOX2B, PTX4, RNASE11, SFRP2, SLC6A5, SMIM17, SNAP91, STMN4, STRA8, TCERG1L, UCMA, ZDHHC22, ZP1
